Source: Rummagene, which extracts columns of genes from supplementary tables. Genes are given as human symbols even where the study used another organism, and not in the table's order.

Genes (7): CD14 CD163 CD36 CD68 CD80 CD86 MRC1
Column: ijms-23-06385.nxml--Targets
Caption: −20 °C. Next, cells were incubated with a blocking solution, followed by antibody incubation (**Table 3**)  Immunofluorescence conditions regarding primary antibodiesCD68CD14CD36CD80CD86CD163CD206Nrf2

Paper: PMC9224268
